Paper: PMC8563320
Gene lists read by software from the paper's tables and supplementary files (Rummagene). Names were converted to human gene symbols, whatever the organism studied; row order is not kept.

Column: noab102_suppl_supplementary_table_s3.xlsx-intersect-Unnamed_1
Caption: cells identified 372, 643, and 1859 DEGs, respectively (Figure 3A–C; Supplementary Figure S3A, B; **Supplementary Table S3**)  Click here for additional data file
Genes (7): AMIGO2, BEX1, CLU, NDUFA1, NICOL1, SERF2, TSPAN3

Column: noab102_suppl_supplementary_table_s3.xlsx-intersect-Unnamed_2
Caption: cells identified 372, 643, and 1859 DEGs, respectively (Figure 3A–C; Supplementary Figure S3A, B; **Supplementary Table S3**)  Click here for additional data file
Genes (41): ADAMTSL1, AHCY, AMIGO2, ATP5MJ, B2M, BRINP1, CBLN1, CD63, CHGB, CNIH1, COX17, CPE, DNER, GBE1, GPX3, HFE, HLA-A, HLA-B, HLA-C, HLA-F, IFI6, KDELR2, LY6E, MAP1B, NDUFB4, PTPRN, RCN2, ROBO2, RPA3, SCG5, SEC61G, SERF2, SERPINI1, SPTSSA, TENT5A, THY1, TMED9, TMEM167A, TNFRSF19, TOMM7, UBL5

Column: noab102_suppl_supplementary_table_s3.xlsx-intersect-Unnamed_3
Caption: cells identified 372, 643, and 1859 DEGs, respectively (Figure 3A–C; Supplementary Figure S3A, B; **Supplementary Table S3**)  Click here for additional data file
Genes (16): AMIGO2, CACNA2D1, CCND2, CNTN1, COXFA4, GNAS, IFI44, LAMTOR4, NOVA1, PAM, PEG10, PLEKHA5, SCN3B, SERF2, SLC22A17, SSBP2

Column: noab102_suppl_supplementary_table_s3.xlsx-intersect-down-regulated_gene
Caption: cells identified 372, 643, and 1859 DEGs, respectively (Figure 3A–C; Supplementary Figure S3A, B; **Supplementary Table S3**)  Click here for additional data file
Genes (16): ARHGAP36, CCL2, CCL3, CCL4, GAL, HLA-DRA, ID1, IER2, LHB, MRC1, NPY, NUPR2, RNASE1, SCGN, SPARCL1, SRGN

Column: noab102_suppl_supplementary_table_s3.xlsx-intersect-Unnamed_5
Caption: cells identified 372, 643, and 1859 DEGs, respectively (Figure 3A–C; Supplementary Figure S3A, B; **Supplementary Table S3**)  Click here for additional data file
Genes (25): ARHGAP36, CCL2, CCL3, CCL4, CCL8, CD8B, DSP, FAM3B, GAL, HLA-DRA, ID1, IER2, LHB, LHX3, MRC1, NPY, NUPR2, OXT, PMAIP1, PRL, RGS1, RNASE1, SCGN, SPARCL1, SRGN

Column: noab102_suppl_supplementary_table_s3.xlsx-intersect-Unnamed_6
Caption: cells identified 372, 643, and 1859 DEGs, respectively (Figure 3A–C; Supplementary Figure S3A, B; **Supplementary Table S3**)  Click here for additional data file
Genes (34): ACTG1, ARHGAP36, CCL2, CCL3, CCL4, CXCL8, DMKN, ECRG4, EEF1A1, FAM107A, FOLR2, FSHB, FTH1, FXYD6, GAL, HLA-DRA, ID1, IER2, LHB, MRC1, MS4A7, NPY, NRXN1, NSG1, NUPR2, PCOLCE2, RNASE1, RPS25, RPS3, SCGN, SCN9A, SPARCL1, SRGN, WFDC2

Column: noab102_suppl_supplementary_table_s3.xlsx-intersect-Unnamed_7
Caption: cells identified 372, 643, and 1859 DEGs, respectively (Figure 3A–C; Supplementary Figure S3A, B; **Supplementary Table S3**)  Click here for additional data file
Genes (83): ADIRF, AGR2, ARHGAP36, BTG2, C1QTNF4, CCL2, CCL3, CCL4, CD163, CEBPD, CECR2, CHST8, CIBAR2, CKB, COTL1, CSRNP1, CSTB, DCN, DLK1, DUSP2, FCGRT, FKBP5, FOS, GADD45B, GADD45G, GAL, GEM, GH1, GNG4, HLA-DQB1, HLA-DRA, HLA-G, HSPA1A, HSPB1, ID1, IER2, IFITM2, IQCK, KLF10, KRT18, KRT8, LHB, LYVE1, MGP, MRC1, NEFH, NHERF2, NPY, NR4A1, NR4A2, NR4A3, NTS, NUPR2, OTOS, PCK1, PDE10A, PDLIM2, PDLIM4, PHLDA2, PPP1R15A, PRLHR, PRMT9, PRR5, PTP4A1, RARRES2, RASD1, RNASE1, SCGN, SERPINE2, SMIM1, SORBS2, SPARC, SPARCL1, SRGN, SYTL1, TDRD9, TGFBR3L, TGM2, THBS4, TSPO, TUBB2A, TUBB6, ZFP36

Column: noab102_suppl_supplementary_table_s2.xlsx-top_30_Common_DEG-PIT-1_lineage
Caption: identified DEGs from these 3 PitNET lineages by scRNA-seq and bulk RNA-seq (Figure 2E; **Supplementary Table S2**)  Click here for additional data file
Genes (27): B2M, BCAT1, CBLN1, CHGB, CPE, DLK1, ENPP1, FAM114A1, FAM24B, FKBP11, FNDC9, GH1, GHRHR, HEPACAM2, HTATSF1, KDELR3, OTOS, PKIB, POU1F1, PRDX4, PRLR, RABAC1, SRPRB, THY1, TIMP4, TMEM208, TMEM45A

Column: noab102_suppl_supplementary_table_s2.xlsx-top_30_Common_DEG-SF-1_lineage
Caption: identified DEGs from these 3 PitNET lineages by scRNA-seq and bulk RNA-seq (Figure 2E; **Supplementary Table S2**)  Click here for additional data file
Genes (30): BRINP3, C2orf80, CALM2, CRABP1, CRABP2, CSRP2, ECRG4, EPHB6, ETNK2, FOLR1, FSHB, GAL3ST3, GPM6A, GRP, IDH1, LY6H, MAOB, MGARP, NECAB1, PCOLCE2, PCSK1N, RAMP1, S100A11, SCN9A, SEZ6L, SLC10A4, TMSB4X, TSPAN1, TSPAN33, WFDC2

Column: noab102_suppl_supplementary_table_s2.xlsx-top_30_Common_DEG-T-PIT_lineage
Caption: identified DEGs from these 3 PitNET lineages by scRNA-seq and bulk RNA-seq (Figure 2E; **Supplementary Table S2**)  Click here for additional data file
Genes (29): AGMO, ANGPTL7, CALB1, CLU, COL11A1, CXCL13, DMRTA2, EBF1, GRIK1, GZMK, H2AC25, ID4, IER2, KCNH6, KLHDC8A, MYBPHL, NEFL, NEUROD1, NNAT, PCDH9, PCP4L1, PON3, PRR15L, PTH, RASSF6, SAA1, SERTM1, SSTR1, UACA
